Paper: PMC9444307
Source: Rummagene, which extracts columns of genes from supplementary tables. Genes are given as human symbols even where the study used another organism, and not in the table's order.

Column: mmc1.docx-0-Gene_Name
Genes (18): ELMOD3 SRRT MS4A3 GOSR2 COX6B1 CANX HLA-DPB1 TBC1D10A HOOK1 SH3BP2 EDC4 ADPRH LILRA1 TPGS1 PUS7 NFIA SUCLG2 APH1B

Column: mmc1.docx-1-Gene_Name
Genes (22): MED12L DDX60 CD274 RSAD2 OPRD1 ZNF703 MPIG6B IFI6 PUM2 CASK CYBRD1 HARS2 DNM2 TOR1B OASL MS4A4A TPT1 SAMD9L ANK3 FGD2 TSC2 PLSCR1
